Gene lists read by software from the paper's tables and supplementary files (Rummagene). Names were converted to human gene symbols, whatever the organism studied; row order is not kept.

Genes (9): PAX7 MYH4 MYH2 MYH7 MYH1 MYOD1 GAPDH MYOG MYF5
Column: kosfa-44-3-710.nxml-Table_1-Gene

Paper: PMC11097016
